Gene lists read by software from the paper's tables and supplementary files (Rummagene). Names were converted to human gene symbols, whatever the organism studied; row order is not kept.

Genes (6): MYH13, TNNT3, TPM1, TPM2, MYH3, MYBPH
Column: v1.xml-Table_II-A_NHW

Genes (5): TNNT3, MYH13, TPM2, ACTA1, MYH8
Column: v1.xml-Table_III-A_NHW

Genes (7): TNNT3, MYL1, ACTA1, MYH4, MYH8, TPM1, TPM2
Column: v1.xml-Table_IV-A_NHW

Genes (8): MYH3, MYH1, MYH2, MYH4, MYH8, TPM1, MYBPC2, MYH13
Column: v1.xml-Table_IV-Unnamed_2

Paper: PMC3158831
